Paper: PMC9703643
Source: Rummagene, which extracts columns of genes from supplementary tables. Genes are given as human symbols even where the study used another organism, and not in the table's order.

Column: v1.xml-Table_1-CD115
Genes (7): CCR1 CCR2 CCR5 CD19 PTPRC SELL TLR9
